Gene lists read by software from the paper's tables and supplementary files (Rummagene). Names were converted to human gene symbols, whatever the organism studied; row order is not kept.

Genes (20): AHR, ATM, CCR2, CD247, CDH1, CHORDC1, COL11A2, COL1A1, COL1A2, COL2A1, COL3A1, COL5A2, DDR2, ETS1, FERMT2, FUT8, PDGFRB, PIK3CB, PTP4A3, ZEB2
Column: 12920_2023_Article_1462.nxml--Gene_symbol
Caption: related to the survival risk groups were selected based on variable importance greater than 0.00**2**  Top genes identified by random forest method through variable importance (VIMP)FUT8DDR2ATMCD247ETS1ZEB2COL5A2GMAP7CDH1COL11A2COL3A1AHRCOL2A1CHORDC1PTP4A3COL1A2CCR2PDGFRBCOL1A1FERMT2PIK3CB

Paper: PMC9972685
